Paper: PMC11212598
Gene lists read by software from the paper's tables and supplementary files (Rummagene). Names were converted to human gene symbols, whatever the organism studied; row order is not kept.

Column: fimmu-15-1422836.nxml-Table_1-Marker
Genes (25): NCAM1, CD33, IL3RA, FUT4, CD14, FCGR1A, PECAM1, CD83, SELL, CD80, C5AR1, PTPRC, CD38, CXCR1, CD163, CXCR4, CEACAM8, MRC1, CD274, CD86, CCR7, CD177, CD69, CR1, CD63
